Source: Rummagene, which extracts columns of genes from supplementary tables. Genes are given as human symbols even where the study used another organism, and not in the table's order.

Genes (9): DLAT, DLD, DLST, FDX1, GLS, LIAS, LIPT1, MTF1, PDHB
Column: bb-2024-10996.nxml-Table_1-Gene

Genes (6): DLAT, DLD, DLST, GLS, LIAS, PDHB
Column: bb-2024-10996.nxml-Table_2-Gene

Paper: PMC11959400
